Gene lists read by software from the paper's tables and supplementary files (Rummagene). Names were converted to human gene symbols, whatever the organism studied; row order is not kept.

Genes (5): CCL2 CD68 MMP14 PCSK5 SERPINB8
Column: pone.0070542.s001.doc-1-Primer
Caption: CA, USA. All primers were used at 100 nmol/L. Sequences are listed in the **Supporting Table S1**  Primers used for quantitative real-time PCR. (DOC)  Click here for additional data file

Paper: PMC3735592
